Gene lists read by software from the paper's tables and supplementary files (Rummagene). Names were converted to human gene symbols, whatever the organism studied; row order is not kept.

Genes (6): CDC6, NRG1, ORC6, SEC61A1, UBE2I, UTP23
Column: 1752-0509-4-143.nxml--Output_Gene
Caption: are enriched in the list of inputs using FunSpec (http://funspec.med.utoronto.ca, as of April 29, 20**1**)  Enriched sets in the list of input genesHAP4NRG1CDC19CDC6UBC9ORC6UTP23SEC61YGR067CYLR278C

Paper: PMC2975643
